Paper: PMC11885305
Source: Rummagene, which extracts columns of genes from supplementary tables. Genes are given as human symbols even where the study used another organism, and not in the table's order.

Column: fphys-16-1509935.nxml-TABLE_6-Unnamed_0; fphys-16-1509935.nxml-TABLE_7-Unnamed_0; DataSheet1.pdf-3-Gene_Symbol
Genes (25): CGN CGNL1 CHRM1 CHRM3 CLDN1 CLDN12 CLDN15 CLDN2 CLDN23 CLDN3 CLDN4 CLDN7 CLDN8 CMA1 CPA3 F11R JAM2 JAM3 MYLK OCLN PLEKHA7 TJP1 TJP2 TJP3 TPSAB1
